Gene lists read by software from the paper's tables and supplementary files (Rummagene). Names were converted to human gene symbols, whatever the organism studied; row order is not kept.

Genes (74): CD3D, TUBB6, DSE, HCK, HK3, PLEK, VCAM1, SELPLG, SLC7A7, MRC1, HSD11B1, CCL4, TIMP2, CCR5, CPVL, ITGA5, IFFO1, IRF4, CD163, TNFRSF17, CNN2, IFNAR2, GIMAP4, SLA, IRF8, IL7R, TFEC, SRGN, MARCO, PTGER4, CRISPLD2, SOCS3, MZB1, IL10RA, RBMS1, CYTIP, EMP3, ROBO3, PXDC1, FLNA, LAPTM5, CAVIN1, SIRPA, COL6A2, TNFRSF1B, PDPN, VAV1, TLE4, GCH1, RGS2, SPHK1, PIK3CD, CLIP2, SLAMF8, CSF2RB, CD38, BICC1, HCLS1, RFTN1, ITGAL, HLX, CCR1, PLEKHO1, DDR2, VAMP5, GFPT2, RAP2B, EVI2A, ARHGAP25, CLEC2B, SLAMF1, CCR2, C1QA, CD53
Column: oncotarget-08-58872-s002.docx-0-Common_3_tumor_types
Caption: these tumor types showed 80 genes common for al three tumors (Supplementary Figure 2, **Supplementary Table 1**)

Genes (38): AIM2, ADCY3, PTPN7, RELB, LILRB4, CCL18, DENND1C, NCKAP1L, FCN1, PTPN22, WAS, CD79A, IL16, CXCL9, SIT1, CD2, CYRIA, CD40, FXYD5, CD48, CCL13, CCL19, SLC1A3, IGLL5, CXCL10, SLAMF7, INPP5D, CD27, LHFPL2, ADAMDEC1, SH2D2A, PLEKHO2, SASH3, GZMB, LAIR1, LCP2, SELL, IL2RG
Column: oncotarget-08-58872-s002.docx-0-Common_Breast_and_Endometrium
Caption: these tumor types showed 80 genes common for al three tumors (Supplementary Figure 2, **Supplementary Table 1**)

Genes (284): TPST1, NOTCH1, WARS1, GMFG, C1S, QKI, RARRES2, SLC15A3, CD79B, GBP1, CHST11, PIK3CG, YME1L1, FCHSD2, HLA-DPA1, MFGE8, CTSH, TMEM140, MAP4K4, HLA-E, MAN2B1, DRAM1, IFI16, CST7, CRLF3, LY9, MRAS, RASGRP3, NFKB2, MGAT1, ETV7, NCK2, TDO2, PLOD1, SERPING1, CD14, AOAH, ARHGAP15, SOCS1, HLA-C, ICOS, ADAM19, GLG1, FXYD6, SAMHD1, RASSF4, RARRES1, SERPINF1, LGALS9, IL21R, LY96, PTPRC, HBEGF, APOBEC3C, C3, BATF3, IL6, EFHD2, ICAM2, MAFF, TNFAIP3, PLAUR, S100A10, APBA2, SUN2, NPC2, AMPD2, TMEM176B, IGSF6, LGMN, RGS16, CTSS, NCF2, IKZF1, CCL8, TRPV2, RPS6KA3, CORO1A, LILRB2, HERPUD1, MCM5, C1QB, MDFIC, MS4A6A, CD52, BTK, CH25H, PRKCA, RAC2, CLIC2, VIM, LST1, GBP2, STK10, SH2D1A, BTN3A2, BTN2A2, BTN3A1, IGFLR1, EGR2, DAPK1, PARP12, CASP1, NT5E, TCN2, NCF4, IRF1, CSRP2, RUBCNL, EOGT, UBE2L6, FOXO1, TLR1, TRIM22, WIPF1, CRTAM, MCUB, FBLN2, ITM2C, SAMSN1, HLA-DMB, SFT2D2, RHOG, COTL1, DOK3, LCK, NNMT, CD8B, FABP5, WWTR1, TMEM131L, UBASH3A, ACAP1, IL15RA, HLA-A, RHBDF2, PLCL2, STAG3, CAVIN3, FGL2, NDRG1, TAP1, HERC5, SAMD4A, ATF3, BCL2A1, ZEB2, CD69, HLA-B, DEF6, AKR1B1, RGL1, TCF7L1, NCOR2, GNLY, ADA2, FOLR2, MOXD1, CD6, BIN1, ADA, PTGDS, CD74, LYZ, PTGS2, MSN, TENT5C, UBE2J1, CXCR6, MAST1, IL18R1, NECAP2, GZMA, LTB, KIFC3, PSMB10, PSMB9, NINJ2, ICAM3, NFATC1, PRDM1, NFIL3, IL27RA, DZIP1, MYO1F, CD200, FAT1, FKBP11, FSTL1, SIGLEC1, SH3BGRL3, CCL2, HLA-DPB1, CD86, RAI14, CRYAB, MYO1E, PPP2R5C, MLXIP, C1QTNF1, PTPRCAP, STAT1, LBR, ZDHHC18, DOCK2, PPM1F, TRAF3IP3, BICD2, FSCN1, SIRPG, AIF1, ARHGAP22, PLTP, ACOT9, DUSP22, FLT3LG, LAP3, PIP4K2A, ANXA1, CHST12, SERPINE2, BTN3A3, SERPINH1, HLA-G, NFKBIE, CTSC, CLEC7A, CXCR3, CELF2, EBI3, RASSF2, ELF4, LILRB1, CCL5, PLAGL1, CLEC10A, ARHGAP45, C1R, MAP7D1, NXN, CSK, LSP1, TCF7, LYN, FYB1, STK38, MX2, GPR183, LAT, LIF, SSR4, LRRK1, ADM, FYN, MICALL1, CFH, ARHGAP4, LBH, EVI2B, HLA-F, FLI1, HIVEP2, MSL3, IL4R, DUSP2, PLS3, TBC1D1, NMB, RGCC, GPX7, MPP1, ARL4C, SLC36A1, EMP1, EMILIN1, IL18RAP, UPP1, GIMAP6, USB1, LPIN1, LDHB, SIK1, SGK1, GPNMB
Column: oncotarget-08-58872-s002.docx-0-Common_Ovarian_and_Breast
Caption: these tumor types showed 80 genes common for al three tumors (Supplementary Figure 2, **Supplementary Table 1**)

Genes (113): MYO5A, SLC31A2, SNX20, FAM20C, HSPA12B, STON1, GPR176, SNX10, CPNE8, LAIR2, ITPRIP, DOCK8, DUSP5, GREM1, TREM1, IGK, MS4A7, JUNB, PLAU, ANGPTL2, SIGLEC10, LOX, METRNL, NUAK1, VSIR, PECAM1, THBS2, BGN, FCRL5, EHD1, CSTA, CTSL, COL5A1, PLPP4, LATS2, AKAP12, NUDT11, TSPAN4, JCHAIN, C5AR1, TYMP, TCEAL2, DPYSL2, NCF1, NAMPT, CCN4, ZNF469, SLC16A7, PXDN, ITGAM, AXL, SLC25A19, INSR, PBX3, C11orf96, GM2A, HCST, SASH1, AEBP1, AKT3, DENND2C, SERPINB9, RASSF5, CEBPB, SLCO2B1, FN1, PPP1R18, RAB8B, RND3, CFLAR, PLXND1, ADAMTS12, TNFAIP6, OTULINL, FCGR2A, RECK, BNC2, RAB31, THY1, SPOCD1, TENT4A, NID2, KLHL5, KLF6, COLGALT1, CSF1R, PDGFRA, FAM78A, STX2, SERPINE1, JAM3, LHFPL6, GLS, COL1A1, GLT8D2, CLEC5A, VSIG4, EOMES, FERMT2, MINDY2, CD93, ICAM1, RIPOR1, MYO9B, RGS19, SYNPO, ARHGAP30, MMP9, SLC2A3, ETS1, RIN3, COLEC12, ENOX1
Column: oncotarget-08-58872-s002.docx-0-Common_ovarian_and_endometrium
Caption: these tumor types showed 80 genes common for al three tumors (Supplementary Figure 2, **Supplementary Table 1**)

Paper: PMC5601700
